Paper: PMC9718133
Gene lists read by software from the paper's tables and supplementary files (Rummagene). Names were converted to human gene symbols, whatever the organism studied; row order is not kept.

Column: main.nxml--Primer
Caption: used. The TAKYON (Eurogentec; #UT-NSMT-B0701) kit was used with the primers as described in **Table 1**  Primer sequencesBECN1SPARCHMGB1MMP1CXCR4ACANCOL1A1COL2A1COL10A
Genes (8): CXCR4, ACAN, COL1A1, MMP1, BECN1, SPARC, HMGB1, COL2A1
